Paper: PMC11958768
Source: Rummagene, which extracts columns of genes from supplementary tables. Genes are given as human symbols even where the study used another organism, and not in the table's order.

Column: 41422_2025_1084_MOESM15_ESM.pdf-3-Unnamed_0
Genes (53): SRRT HNRNPH1 SF1 SRSF5 RBM6 RBMX SRSF2 RBM17 ELAVL1 PRPF39 YBX1 RBM5 HNRNPA1 TRA2B NCBP2 HNRNPC SRSF4 RBM26 HNRNPA3 HNRNPL SRSF9 SRSF3 U2AF1L4 CDK10 HNRNPA0 RBM27 SRSF11 KIN NCBP1 CPSF3 SRSF10 SRSF6 HNRNPA2B1 RBM23 DOC2A YBX3 PRPF40B C1orf35 SRSF8 DNAJC17 ZNF830 DBR1 SRSF7 RBM10 PRPF38B YJU2B PCBP1 ARGLU1 SUGP1 SRSF12 SYMPK ZCCHC10 SRSF1

Column: 41422_2025_1084_MOESM16_ESM.xlsx-TFIP11-FTpA_iBAQ-Human_homolog
Genes (107): SF3A3 CCDC12 PSME3IP1 SF3A2 AQR UTP14A SNRPD3 PRPF4 PRPF19 SF3B3 CWF19L1 SF3B2 SNRPG NOSIP PPWD1 PRPF40B RPL14 CWC27 MTREX SF1 PRKRIP1 NAT10 PRPF39 SDE2 PPIE DNAJC17 BUD31 TFIP11 SNRPB2 LSM8 U2AF2 SF3B4 SNRPD1 FRG1 YJU2B NCBP1 SNRPA1 SF3B6 SF3B1 DDX23 LSM1 DHX15 CWF19L2 YJU2 SRSF8 CWC15 LUC7L2 ESS2 SF3A1 DHX16 RPS4X CTNNBL1 SYF2 SNRNP200 PRPF6 USP39 SNRNP70 PPIL2 PPIL3 CWC22 PRPF3 PPIH SRSF2 SRSF4 GPATCH1 SRRM1 WDR83 U2AF1 NCBP2 SNRPB SNRNP40 SNRPE CRNKL1 PRPF18 LENG1 HSPA8 LSM2 MDN1 HNRNPA1 BCAS2 SNRPD2 GCFC2 DHX35 DDX39B SLU7 ISY1 PLRG1 XAB2 CDC40 U2SURP PRPF40A SNRPF CDC5L RBM22 RPL3 PPIL1 TRA2B WBP4 RBM39 SNRPA LSM7 FBL HNRNPA0 LSM4 DHX8 ABT1 SRRM2

Column: 41422_2025_1084_MOESM16_ESM.xlsx-GCFC2-FTpA_iBAQ-Human_homolog
Genes (103): YJU2B LSM1 SLU7 RBM39 SNRPD3 PRPF38B LSM7 BCAS2 SNRPG RPL3 PPIL3 PRPF31 CCDC12 C1orf35 DHX8 RPS4X PPIH CWF19L1 GCFC2 SRSF2 DHX15 CDC40 PPIE PPIL4 DHX38 DDX23 SRRM1 GNL3 SF3B6 SF3B2 SNRPB CWC22 ESS2 ISY1 PPIL1 PLRG1 XAB2 BUD31 PSME3IP1 SNRNP200 PPIL2 FBL SNRPF HNRNPA0 SF3A1 MTREX SF3A2 PITX2 FRG1 HSPA8 U2AF1 DHX35 LSM2 NAT10 SF3B3 CWC27 PRPF6 TXNL4A CWC15 SDE2 PRPF3 SNRNP40 LENG1 NCBP1 SF3A3 SF3B1 LSM4 SRRM2 PRPF39 AQR GPATCH1 SF3B4 DHX16 PRPF18 PPWD1 RPL14 TRA2B PRPF4 WDR83 RBM22 RBM27 TFIP11 CWF19L2 UTP14A SNRPD1 YJU2 SNRPD2 RBM6 U2AF2 SNRPB2 CRNKL1 SYF2 DNAJC17 PRPF19 CDC5L SRSF8 SNIP1 SF1 SNRPE USP39 SNRPA1 DDX39B CWC25

Column: 41422_2025_1084_MOESM16_ESM.xlsx-pATF-DHX35_iBAQ-Human_homolog
Genes (93): PRPF40B SNRNP200 SF3B4 YJU2 SF3B2 XAB2 NAT10 RPL14 CWC25 SNRPD3 SDE2 USP39 SNRPD2 DDX49 SF3B6 SNIP1 BUD31 SF3A2 DHX8 HNRNPA0 NCBP2 SF1 PPIL1 SNRPB SNRPA1 SNRPG SF3B3 DDX10 DHX15 RPL3 DCAF13 SF3A3 CDC5L SF3B1 DNAJC17 NCBP1 SNRPD1 PRPF6 CDC40 DHX16 BUD13 SRSF2 SLU7 U2AF1 SRRM1 MTREX TFIP11 ISY1 FRG1 SNU13 PRKRIP1 U2AF2 PLRG1 ESS2 CWC22 CCDC12 CWC15 PPIE PRPF19 AQR DHX35 CRNKL1 DDX39B PRPF4 GPATCH1 CWC27 SRRM2 PPWD1 YJU2B SNRPB2 FAM50A WDR83 ABT1 DDX46 SF3A1 UBL5 SNRNP40 GCFC2 RBM22 TRA2B UTP14A RPS4X SNRPE FBL BCAS2 SYF2 RNF113A PPIL3 HSPA8 RBM39 PRPF18 LENG1 SNRPF

Column: 41422_2025_1084_MOESM16_ESM.xlsx-pATF-WDR83_iBAQ-Human_homolog
Genes (135): UTP14A SYF2 U2AF2 RBM22 RBM8A CRNKL1 LSM4 PRPF31 PPIL3 SRSF2 HNRNPA1 SF3B4 SNRPD1 SNRPE SNRPB2 PITX2 DDX39B WDR83 FAM50A MDN1 PRPF3 CDC40 PLRG1 SNRNP27 ESS2 WBP4 GPKOW CWC22 CTNNBL1 HNRNPA0 SMNDC1 AQR PNN RNF113A WDR18 SNRPA1 DDX23 SF3A1 SYMPK PPIL4 PPIL2 PRPF18 SNRPA CWC25 DHX8 LUC7L2 PPIE FBL PRPF19 SNRPF SDE2 HSPA8 PRKRIP1 NCBP1 U2SURP SNIP1 NAT10 YJU2B TXNL4B NCBP2 SNRPD2 ABT1 PRPF40B CWC15 PRPF39 DHX16 PPIL1 PRPF38A SRRT DHX38 CWF19L2 SNRNP70 NSRP1 RPL14 RBMX2 UBL5 TRA2B LENG1 LSM2 GCFC2 SF3B2 SRSF8 SF1 SNRPD3 YJU2 RPS4X SRRM1 CWC27 SNRNP200 SRSF4 DDX10 USP39 MTREX SF3B6 SNRPB DNAJC17 RPL3 PPWD1 DHX15 PRPF38B BUD31 PRPF6 SF3B3 CDC5L SNU13 FAM32A ISY1 GNL3 RBM6 GPATCH1 SRRM2 PPIH RBM25 SF3A3 SNRNP40 PRPF40A DDX46 BCAS2 DHX35 U2AF1 BUD13 SF3B1 DCAF13 RBM39 CPSF3 LSM8 XAB2 TFIP11 SLU7 PSME3IP1 SF3A2 SNRPG PRPF4 FRG1 CCDC12

Column: 41422_2025_1084_MOESM18_ESM.pdf-0-Human
Genes (28): SDE2 PPIE CWC15 CWF19L2 PLRG1 RBM22 PPIL1 ISY1 CDC40 CWC22 BUD31 TFIP11 DHX35 SRRM2 GPATCH1 GCFC2 CCDC12 DHX15 SYF2 XAB2 SNRPB2 BCAS2 SNRPA1 AQR DIO2 CDC5L PRPF19 CRNKL1
